Paper: PMC2957079
Gene lists read by software from the paper's tables and supplementary files (Rummagene). Names were converted to human gene symbols, whatever the organism studied; row order is not kept.

Column: mBio00219-10.nxml--Gene
Caption: interest were determined by real-time qPCR as previously described (43). Primers are listed in **Table 1**  Primers for quantitative reverse transcription-PCRForward 5′ primerHPRTIFN-βIFN-α4MDA5RIG-IIL-12 p40CCL2CXCL10ISG15TNFIL-6IL-10
Genes (9): TNF IFIH1 RIGI CCL2 ISG15 IL10 CXCL10 IL6 HPRT1
